Paper: PMC11992119
Gene lists read by software from the paper's tables and supplementary files (Rummagene). Names were converted to human gene symbols, whatever the organism studied; row order is not kept.

Column: 41467_2025_58662_MOESM1_ESM.pdf-9-BLVRB
Genes (18): HBA2, IGLL1, STMN1, HBA1, TCF4, CA1, TCL1A, SOX4, IRF8, IL32, IRF4, AHSP, H4C3, CD79B, KLRB1, CST3, HBM, VPREB1

Column: 41467_2025_58662_MOESM3_ESM.xlsx-Supplementary_Data_2-Unnamed_4
Genes (38): LGALS9, APP, CD200, VEGFB, MIF, TNFSF13B, CCL28, TNFSF14, CD40LG, ANXA1, SELL, FLT3LG, CD99, TNFSF12, HLA-F, CD72, SPN, SIRPG, EFNB1, GRN, CD48, TNFSF10, IFNG, TNF, HLA-E, LCK, TNFSF15, BST2, FASLG, CCL3L1, LTB, CCL4, CD58, TGFB1, CCL3, CCL5, LTA, PTPRC

Column: 41467_2025_58662_MOESM3_ESM.xlsx-Supplementary_Data_2-Unnamed_5
Genes (36): TNFRSF10B, KIR3DL2, KLRC2, TNFRSF1B, CD47, CCR1, SELPLG, CD44, TNFRSF25, TNFRSF17, CD2, CCR10, CD22, TNFRSF14, CD40, FAS, HAVCR2, NRP1, KLRC1, FLT3, TNFRSF13C, ICAM1, EPHB1, LTBR, CD200R1, PILRA, LILRA4, CCR4, TNFRSF1A, FPR1, SORT1, CD244, TNFRSF13B, CD74, SEMA4D, CCR5

Column: 41467_2025_58662_MOESM3_ESM.xlsx-Supplementary_Data_7-Unnamed_32
Genes (883): ARHGAP1, NCOA3, AIM2, ERC2, RGS17, PRDM11, SMAD3, STK24, FMNL3, CPED1, ABCB5, CUL1, SH3KBP1, CD274, NFX1, PNMA2, PRSS23, TPRKB, ZNF648, KCNA6, GALNT2, SLAMF7, ANXA2, GALNT1, LBH, TMEM217, CXCL11, CLDN10, P2RY1, TNFRSF25, SMIM24, USP25, SPATA22, AP4E1, VCAN, TANC1, KCNK13, HINT3, RBFOX3, SPOP, MTMR1, HPF1, STC2, PPARG, TATDN1, ANGPT4, GUCY1A1, LRRFIP1, SH3YL1, UGGT2, PTAFR, TNFSF9, RAD23B, KCNE1, RNF43, FGD2, IFFO2, CYTIP, HBS1L, MAP3K14, BRD4, OSBPL5, KLF9, CLEC4D, ITM2B, GGA2, TRIB1, GTSF1L, MCTP2, ABTB2, ZNF239, ZNF641, MXD1, SPIN1, ZBTB2, ITGA2, IL17F, FAM216B, MED27, RAD1, CCL2, SV2C, DAAM1, GOLGA7, FBXW11, SLC43A3, INSR, TRPS1, AUH, PTGIS, CDC14A, SERTAD2, NTPCR, DCAF4, DDX60L, CAMK1, FTHL17, WDFY2, STAT4, TRIB2, SUN5, LDHAL6B, MCFD2, GRM5, FAM9B, TSEN2, CACNA2D2, PLXDC2, TMEM121B, CHGB, TNFSF18, SON, FBLN5, ESM1, ITPRIPL2, PHF14, USP10, RALBP1, DUSP12, FASTKD3, SNAP47, HSPA2, EMC3, SERPINB1, TAF9B, ADSL, BLTP3B, MCF2, DGKI, CLEC16A, MKLN1, ARPC1A, STK39, PAPOLG, NCAPG2, TRAK2, SLC15A4, TIPE3, ZNF510, SESTD1, PTGDR, SEMA6B, CD226, CCNI, CYP2F1, PXK, TRIM25, RIN3, NFATC2, FAAP20, KSR1, LMF1, GRB10, GPRC5A, PARM1, SS18, PPIB, NFATC3, SLAMF1, PTPN4, TAS2R38, SLC7A11, NR1I2, REXO5, ZNF395, NAGK, MAP3K4, TGFBR3, ZNF438, CD5, MTAP, TCF7, ARL13A, FAM174B, ZFYVE1, DIXDC1, PPP4R2, TCF7L2, KIF1B, CTSC, DCUN1D3, PTPN3, LGR6, MAP6, TBXAS1, IL33R, OCSTAMP, AMACR, NCOR2, PPFIBP1, TOX, DRC11, RBMS3, SLC7A5, HS6ST1, SUCNR1, CHSY1, MLANA, PLAU, GSDME, TMCC3, NTNG2, H3-5, CD70, ACSL3, COL10A1, MTM1, COQ2, FASLG, JMJD4, VPS8, PTK2B, UBASH3A, CCDC177, CTSL, NRXN3, ZAP70, KRT71, TAB2, ZNF217, SUCO, ACKR3, IL17RC, CCN4, SYT14, FYB1, WHAMM, TSPAN10, SYNE3, SMNDC1, TMTC3, AHI1, ICE2, SCARB1, MAP3K15, FGF12, PRDM14, MBNL1, PTGES, SIX1, OPA3, ARID5B, NAB1, RASSF2, DNAJB6, CALHM6, LRP5, FAM184A, INPP5F, ACSL1, TFEB, POU2F3, TLE3, CLIC5, LRRC17, ADORA2B, ADORA2A, FBXL18, TMEM144, CD300LB, TIMP4, CYBB, ASAH2, MAEA, ZNF281, CFLAR, IL1R1, PIP5K1B, PPP1R17, FOXB1, SLC60A1, RAF1, FAM81A, ADAM17, MBP, NSMAF, RGS1, AMZ1, RUNX1, YTHDC2, SLC4A4, SPRED2, OPHN1, PMF1, COPB1, ADCY1, GOLM1, CHMP7, AREG, FGGY, GRXCR2, ZNF831, CDC50B, ANKRD33B, DCP2, THAP9, ECE1, WDR86, CREB1, PTGER4, IL23R, CD7, SPATA3, IL36R, PRDM1, ZNF714, TDRD9, BEST1, ZNF182, SYTL3, TBC1D22B, KCTD12, QPCT, FASN, MB21D2, NLRP9, TBC1D7, PIK3CB, CGAS, SHC4, AK2, THAP10, ELF1, TNFAIP8, UBE2R2, NIPAL4, GIN1, TBX21, RAPH1, SUMO4, MYOF, COQ5, STK17A, PROSER1, COL8A1, CEP83, TEX13D, UBR1, SLC39A8, ATG16L2, NSUN7, CTSH, RBMS1, HMGCS2, ADAM19, PLEKHG3, GPR25, PRELID2, LIG4, DCUN1D5, PTP4A2, PDC, ADPRH, PIK3AP1, OXTR, ERCC6L2, ARHGAP21, XPO5, NUDT21, VWA8, NRBF2, NFIL3, AGO2, AFG2A, ODF1, AGO3, MTSS1, LPAR3, HIF1A, SMAD1, DNAJC8, APH1B, WNT11, RIN1, CEBPD, IL1RN, ICOS, RPS16, CRTC1, GALR1, CNTRL, RASGEF1B, PLOD2, KLF2, BMAL1, BRIP1, CHST2, ZNF157, MCHR2, IL7R, MICALL2, HPRT1, LOC728392, HSPA4L, NALCN, BTAF1, CDYL2, ABTB3, PIMREG, KIAA0930, APOBEC3B, CLDN20, CCNA1, TG, SPATA25, CC2D2B, TMEM178A, FRMD4A, CD164, APOBEC3A, TCP10L, SLC25A38, OR56B1, MIMS2, APBB2, SLC27A2, CFAP161, KMT2A, MTMR12, SCOC, LRBA, KLF3, C11orf91, ZNF609, HCLS1, STAMBP, ENOSF1, LATS2, KCNH8, ENPP3, SLC1A2, SPP2, CSF1, PMCH, HAPLN1, KIDINS220, TFPI, FAM180A, SCAMP5, ATP6V0A1, MX2, COPG1, DMRT1, SPAG4, GPR34, PSMG2, ACSS1, ABHD6, PTPN1, UNC5C, RGS6, TCIM, ZNF282, MYO7B, CNR2, FYN, WIPF1, MYADM, RAB43, LRIG1, COL21A1, MYO5A, SPG11, SFXN1, RAD51C, PI4KB, EDN3, PARP15, UBE2D2, SGTB, ATAD1, IFNLR1, RCAN1, ZNF79, FAM110C, CREBZF, MSH6, IL21R, SPINK14, RTL6, SLC30A7, ZNF644, SH3RF2, MAFB, ATP6V1C1, MRPS18A, OSGIN1, PPTC7, SMAD7, GPD2, ZSCAN23, IL22, RHBDD2, HMCES, EIF4EBP3, CLOCK, COL6A2, ABCC2, RNF170, PLAC8L1, KDM4B, PREP, NPSR1, MILR1, CEP19, JAZF1, RARB, CIITA, ASF1A, CREBL2, WIPF3, CNOT6L, APBB1IP, RPA3, CCL1, HIC1, GIMAP4, TET2, GNL3, ANAPC16, HAVCR1, AKIRIN2, LMTK2, SNTG1, SPINK6, HDAC7, SLC9A9, GPX1, GOLIM4, TNIP3, RB1CC1, PIK3CG, TDRD7, ADRB1, SMAD2, CXCR4, SAFB2, RPS6KA3, SNCG, CDH17, ME3, SOBP, TXNDC11, OASL, TBC1D32, ID1, OR1K1, SPRY1, WRAP73, ATP1B1, CDK6, SLC26A4, PITRM1, SLC16A10, TTC19, ERMP1, MFSD2A, CCL8, ZMIZ1, AMN1, SIRAL2, ANP32B, TOM1L1, SLC25A42, GTF2E1, PDCD2L, PPM1L, ERICH4, RNLS, CDK5RAP2, RUMY2, STMN3, SP4, NPEPL1, PRR16, MBNL2, PTRH2, ERBIN, MACF1, UMODL1, LOC102723750, AHR, EOMES, CD244, PIK3CA, ANKRD55, ZXDC, SNAI1, TFAP4, TM4SF20, POMT2, STAP1, PRCP, STAT5A, SEMA4A, OGDH, IFI44L, DPF3, NYNRIN, STEAP2, HS3ST1, TOX2, N4BP3, COX6C, MANSC4, RRAS2, DRD2, TEX48, ECPAS, LYZL1, SIK3, CKAP2L, NFE2L1, HAL, VIPR2, IFNG, CDC6, MAPKAPK3, PLXND1, USP22, AQP9, ECT2L, ASGR2, MCHR1, POLR3A, ARL8B, RSL24D1, PNMA1, C1orf162, FBXO36, PYROXD2, TPCN1, GRAMD1A, NCDN, CAVIN3, SUPT3H, TEX22, SREBF1, NFATC1, RASGRP3, UCP3, TAGAP, ZNRF1, MYO1B, PLXNA4, IL1B, MOV10, CYP1B1, OTX1, MCM5, GHRH, CCSAP, NCOA1, STON2, WNK1, KCNK5, FAM20B, TLE1, BCO2, TRMT6, RBM39, MRAS, FLNB, ARHGEF18, NDUFV2, NF2, SNX9, CD9, CD38, ZC3H12C, LYPD3, IKZF3, SOCS1, LDB2, AVL9, QSOX1, CCR5, FCSK, DUSP10, CLCA2, LIPM, ZCCHC2, HNRNPLL, TRPA1, ZCCHC4, TRMT11, MYMK, ENPP6, CATSPER3, PIN1, FOXO3, PAG1, XCR1, HHIP, FAM187B, RAPGEF6, PRMT2IP, ENPEP, ITFG1, MNS1, SLC37A2, LEPR, CSF2RB, TCP11, CWC27, KCNMA1, ST20-MTHFS, SCIMP, RANBP6, PIK3R6, ATG5, CASR, EXOC6, KCNJ11, DCP1A, CREG1, SLC16A6, PTDSS1, MEX3C, CBX8, JAKMIP2, ANTXR2, ASAP1, RHOH, RNF19B, EMP1, STIM2, TULP4, LMOD3, GPAT3, WASHC5, FBXL14, TMC1, PGS1, MUSK, GNPTAB, SEMA4D, SACK1C, SNN, NIBAN1, MAP3K7, PXDNL, NOP14, ANKRD13A, ACAP2, GTF3C6, MAP3K20, MTDH, ISYNA1, CTNNA3, ATP2A2, RBM47, RABL2B, ZSCAN25, NFIB, ACAA2, TPK1, DEPTOR, PEBP1, ERGIC1, NUFIP1, CD86, VGLL4, OTULINL, TXNDC16, CD53, LRGUK, LYRM1, MMP14, USP48, EYA3, PPP2R5E, SAP25, INAVA, ASXL1, DOCK2, TNFRSF8, EIF3J, CFAP299, NR2C1, STK32C, PDE4B, LAMA2, NAMPT, EXOC8, MMP13, PRKCB, DNM1L, HSD17B4, MEF2A, HINT1, SACK1F, ST14, PIK3R5, FRZB, IFIT1, BATF3, PGD, EBF1, SUSD6, PTPRJ, PLEKHG5, CFAP97D2, CNOT9, GPR15, USP35, CASK, IKBKE, IL1RAP, ZMPSTE24, HMBOX1, DNAAF9, SMARCAD1, ARHGAP25, KIF13A, SRSF5, OR51B4, TP53BP1, PLK1, NEK7, PRKDC, SLCO3A1, SEC23B, IL2RA, COMMD3, ZPLD1, ZNF704, PDCD4, TTC22, PCBP3, CCDC57, GNPDA1, NECTIN3, DPEP2, GALM, ARHGEF28, FBLN2, IL1A, CTLA4, PHETA1, FANCM, STX6, DHRS2, NMD3, ISCA1, EEIG1, C8B, RASA1, RNF103-CHMP3, CXCL8, ZBTB7A, MEPE, AZIN1, TJP2, CCDC126, SMURF2, PYGB, TRERF1, TRAF3IP3, MEGF9, PLCG1, EXT1, MX1, DGLUCY, EDEM2, PNPLA3, CD101, MDN1, MREG, PFKP, ACTA1, HELB, M1AP, POTEA, CCDC80, BMPR1A, SERINC5, KCTD3, ST3GAL2, GALNT10, WEE1, CORO1C, CTNNB1

Column: 41467_2025_58662_MOESM3_ESM.xlsx-Supplementary_Data_S8-Unnamed_29
Genes (1407): FBXO36, SGK2, RUNDC3A, PHLPP1, FBXW8, ARID5B, MMP21, TMEM217, GIN1, VWA8, PATJ, NALCN, SMC3, DNAAF3, ABCG1, TP63, UCP1, VDR, SIRAL2, CUBN, GOLM1, LPAR3, CGAS, ST3GAL1, CLCN3, SMYD3, PTK2B, FSD1L, TTI2, EMP1, LDB2, PLXDC2, RTN4RL1, NFATC2, GPRC5A, SUCNR1, MYMK, CD86, GPAT3, C1orf53, IL40, ADSL, CRIP2, EMID1, SLC15A4, APBB1IP, KMT2A, CABLES1, IMPDH1, CYFIP2, NPLOC4, COMMD3, ATP1A3, DEPTOR, SH2B3, HPS3, EFHD2, ITPKA, RAB32, CPLX2, ANKRD55, MTAP, IQCM, SACK1C, P2RY1, ATXN7L1, KCP, RNLS, CCND3, FBXO10, ICAM5, HIF1A, DDHD1, WNT11, MLANA, PRMT2IP, SMYD2, ZBTB7A, TMTC3, MAPK8IP1, TRIB1, RBKS, NPL, CDC50B, BRD1, SLC2A4RG, MPG, D2HGDH, MIA3, PDC, CD5, LGALS9, TNFSF18, EIF3J, EPHX4, GASK1A, CALCRL, STIM2, PGAP3, CD27, CCDC126, LMF1, UBL3, OASL, RNF19B, ENPEP, TNFRSF18, RELB, SPNS3, FLVCR2, DFFA, MEF2A, MT1E, DNAH14, IKZF2, IFNG, NFATC3, ABCC2, TLE2, TES, SERAC1, ABTB2, AVL9, MSH6, SRRD, MGST2, CLDN10, RETN, CTLA4, SCMH1, UTRN, GGA2, POTEA, PXK, MED27, BMAL1, CC2D2B, FGD2, INSM1, ZFAND3, ATG5, XCL1, IL33R, IFIT2, IL1B, SLC29A4, ALPP, LITAF, PEX10, SPP2, ZNF688, CACNA1G, SLC39A11, INTU, NECTIN3, FAM47E, ANXA6, LONRF3, CLC, FASTKD3, NYNRIN, ABTB3, OR52K2, TERB2, TCP11, MDM2, LRFN1, AKIRIN2, SPG21, ZNF316, CD38, CCNI, ZNF510, ZNF541, PLOD2, PMF1, EDA2R, CDK6, PSEN1, ENPP6, CCDC177, KCTD15, CPED1, HM13, ASRGL1, ZBTB16, TGFBR3, ADORA2B, C3orf18, KIF13A, PTGER3, POU3F1, HERC6, ISL2, APOBEC3G, NSMAF, FBLN5, TLCD3A, BBS10, UNC5A, RNF38, SLC60A1, MYH9, TNFSF14, ETNK2, FKBP11, CCR9, USP48, C11orf91, MTM1, RAB7A, GPR82, CSF2, KCTD3, CD200R1L, ARL4C, SNN, BRD4, USP4, PINX1, SLC9A4, GALNT1, ADCY1, N4BP1, TKT, TIPE3, AKAP5, RNF207, NIBAN2, ITGA11, ZNF697, TMC1, HPF1, CKAP2L, NOTUM, SLC44A2, DARS1, CFAP276, CENPA, RILPL2, TRIM33, HCN2, IFFO2, PRRT2, ADRB1, ZC3H12C, PIMREG, TFPI, DVL1, IFI44, LBH, PKD2L1, SMAP2, CCDC57, RALBP1, MEX3D, MRLN, ZNF485, PTGIS, KCTD12, HDHD2, BCL10, RBM19, PDCD4, ZNF704, GOLIM4, NFIX, KCTD2, ECHDC2, ANK2, GPR25, ENTPD6, TLR3, SIK3, KCNH3, TASOR, GZMM, SNX13, MARCHF4, CYP2F1, KRT38, DUSP10, TRAPPC6A, TIFA, CCDC85C, MTCL2, RHOH, GLP1R, STAMBP, ANKRD13A, UAP1, MT1X, HOXA13, ABCC11, ANG, HPRT1, DIPK2A, TBC1D10C, MOV10, SGMS2, CCDC112, PREX1, PTTG1IP2, PAG1, SDK1, GNB2, SAFB2, GCHFR, BCAT1, BMPR1A, DCUN1D3, HIVEP1, UBE2E1, PSMB1, GPAM, YWHAG, TPPP2, ERICH4, MIP, SFT2D1, RSL24D1, PLCG1, GTSF1L, GRXCR2, PIK3AP1, CATSPER3, PITRM1, LOC728392, HSPA4L, SPINK6, NECAB2, PLXNB1, CD226, AOAH, CCDC102A, SLC1A5, FAM187B, PPP4R2, NMD3, MECR, TOR1AIP1, SLC26A4, AGTPBP1, VIM, GZMB, EGFL6, SLC39A8, EYA3, WDFY2, WIPF1, TUT7, EMC3, DCSTAMP, MFSD2A, CD101, DAGLA, EOMES, LAMP1, LRIG1, TRIM3, MFGE8, IAH1, SUPT3H, ZSCAN25, ANXA5, FADS3, DCBLD1, AGO2, BCL2L13, PRELID2, GUCY1A1, PTGES, CXorf38, FYB1, RAMP1, LNPEP, NXPH3, CD244, PREP, RAPGEF6, NEDD9, ECE1, TRAK2, PBK, RCAN1, MYO1B, APBA3, ERVFRD-1, FLNB, ELP1, ADAM17, UBE2Q2, PRDM14, INPP5F, GALM, TBC1D32, SMIM35, FOXO3, ACTA1, SHF, TEX48, DLX2, SP8, TLE1, NINJ1, ZSWIM1, MED6, INF2, CLCA2, IL1A, CCDC28B, CASS4, TLE3, MDN1, CRYBA1, ATAD1, FAM170B, ANP32B, HLX, MAGEE1, BATF3, EFR3A, AFAP1L2, ACVR2A, NEFH, WDR86, DDX18, PARP8, ANKRD33B, ATP9A, TSHR, FAM9C, PRKD2, POU2F2, RAB18, E2F8, COPG1, SPRY1, PCBP3, COL11A1, NSUN7, DRC2, NFIC, MAPK13, CWC15, PDE2A, CXorf58, DTHD1, MEF2C, FMNL3, NCAPG2, MXRA7, ZNF431, ZNF512B, TIMP4, CASR, STK38L, RPA3, FAM78B, TTC7A, HAL, DIP2B, MAP1LC3B2, ACKR3, BEST1, S100A3, STARD3NL, RPS23, CTSL, SEC23B, NEK6, ZNF638, SH2D3C, COPB1, ASAH2, KANK1, RTL6, IL18RAP, KIF19, SSX2IP, STK39, HMGB1, SH3YL1, TBX21, SKOR1, PPARG, GTF2A1, FOXB1, SCAMP5, SFTPD, ASS1, UNC5C, EXOC8, CCNL1, CXCR4, CSGALNACT2, SLAIN1, TPMT, GLIPR1, RNASE9, NUFIP1, ORM2, CEP83, ARID3A, TANGO6, CDK5RAP2, TRAF3IP3, TOM1L1, POU2F3, PTBP3, EDN2, ZNF648, TMEM121B, RABL2B, LRRC17, OR2J1, PNMA1, EDEM1, CIROZ, FAM184B, EPHB3, KDM4B, SMCO2, CCT6B, VIPR2, TMEM253, MUSK, GPR68, NEU2, CD300LB, ACAP2, TSEN2, PLIN2, SLC9D1, TREM1, GDF11, ALG12, QSOX1, PPP1R13B, CPQ, GINS2, SHISA2, COQ2, IFI44L, MX2, ERBIN, NFATC1, PDE4B, TRPS1, ASGR2, ANKRD30A, CDC14A, ADO, TNFRSF8, RBMS3, SYCE1L, JDP2, STMN3, NUBP1, CNTRL, IL1RAP, CADM4, TTC9, MARCHF9, CHKA, PIK3CB, JMJD4, KDM8, F2R, BICRA, ZNF737, NYAP1, SLC7A6, AHR, ERGIC1, ACVR1B, RALGAPA2, RUNX3, AFAP1, TLR5, TRABD2A, ATXN7L3B, ARHGAP25, CCDC62, GPT2, LIPM, PFKP, ANTXRL, ROR1, SNX18, GCA, SMNDC1, PARM1, PIN1, HBQ1, PIM3, PYGB, CREBL2, IL1RN, CFAP107, ZNF91, CCR8, IDH3A, MORN4, PNMT, TEX14, BACH1, PLXND1, NAT10, ZNF644, LEPR, PDE4D, SOCS1, SPG11, MEIS1, KRTAP9-1, ESYT2, PHEX, RELL1, HS6ST1, SNTA1, MYO1F, DPP8, MSN, PWWP2B, NOX3, POLR3A, CTNNA3, ANXA3, TIMD4, PPP1R21, SH3GL1, MINK1, BCL6B, MYOF, SLC25A51, KIF21B, SLC27A2, PTP4A2, OLFML3, WASHC5, SREBF1, PLAC8L1, SAMD8, CAMK2G, AUTS2, JAG2, TBC1D7, MREG, CORO2A, PIGB, IL1R1, SCOC, RNF103-CHMP3, NFIL3, MTDH, FAM110C, L3MBTL3, CD2BP2, VTI1B, TSPAN10, CSF2RB, GNRH2, PHETA1, BICD1, SGF29, ELOVL5, VPS18, COL8A1, ADD1, CLDN20, LAMTOR4, DHRS7, SCIMP, C19orf12, FZD9, CCDC170, TRIM25, RPL31, MMD, ADAM19, CPEB3, ESM1, AMBRA1, SH3KBP1, FAM20B, GYPC, PTPRJ, SPEF2, SPIRE2, PPIF, GIMAP8, SKIDA1, ATP2A2, ZBTB42, MAFB, CBX4, SLC25A42, SYTL3, CD180, PTGDR, ANGPT2, FAAP20, ERI1, TMEM178A, TOB1, TAGAP, ZNF831, KCTD6, WRNIP1, VPS8, ACADVL, MAB21L3, KRABD3, ZDHHC8, CSNK1D, GNA12, UNC5B, TYW1B, GFRA4, SOS1, RRAS2, DGKQ, MAPKAPK2, CFLAR, ZCCHC2, LGSN, NLGN4Y, PLEKHA1, TAS2R38, DZIP1L, TRMT1, ZBTB17, RMND5B, LGR6, POMGNT2, DNAJC5, PYROXD2, MAF, KRT71, ENPP3, CSPG4, GAMT, CTSD, SPAAR, TRIO, COMMD6, EVA1A, CDK1, CDK18, PIP5K1B, NCK2, TOX, SLC37A2, TRIQK, TENM1, TP53I13, EBAG9, CDA, POLD4, TTPAL, MAST4, C8B, HRH3, GNB1, MELK, ETS2, ECRG4, TRPA1, SNED1, DOCK5, UBASH3A, SLC25A38, CFAP126, DGKD, LIG4, ITGAX, EBF3, SLC30A4, EPYC, PLAUR, HMBOX1, PITPNA, KLF3, ASXL2, M1AP, STK32C, ARRB1, PPIB, MARK2, CSNK1G3, STON2, DNAAF9, RP1L1, APOBEC3A, ZNF395, ISG20, RTP3, MYO5A, FTHL17, ID1, SYT14, VSTM4, FHIT, NCR2, SOX1, ADORA2A, NCDN, SMYD4, CDCP1, VEGFB, PLK1, MITF, KLHL8, FOXO1, SLC9A8, NTN1, MBNL1, PTPRN2, RGS17, RIN2, BCORL1, CAPG, ZAP70, TNIP3, LRGUK, SH3RF2, KCNK5, FCHSD2, TCFL5, SPAG9, NFKBIE, CD93, ZFTA, RIPOR2, LDHAL6B, OSGIN1, PRKDC, KSR1, MCM5, FRZB, HNRNPC, STK24, KCNH6, RAP2A, MRM2, SLC43A3, S1PR5, YTHDC2, GSX1, TXNDC16, STAU2, SMIM10L2A, KMT2B, SH2D1A, PRDM10, TCP11L2, RAX2, SECISBP2, IL23R, QKI, CLIC5, RCVRN, CERCAM, IL15RA, WWC3, SEMA6B, JMY, DPF1, GTF3C6, ZDHHC6, MRAS, COL9A3, H3-5, ZNF79, PAPPA2, NPSR1, ZFP36L1, SPATA25, NIBAN1, CLCN6, USP35, TMEM244, PRKX, REX1BD, ARPC1A, RAB43, COX6C, UMODL1, ADIPOR1, CSPG5, OPHN1, ANO9, ALOX15B, GZMK, ELFN1, TMCC1, WDR83, TRIM8, NUDT19, SCARB1, PIP, IL17REL, XCR1, ZCCHC4, TRNAU1AP, VGLL4, RUBCNL, DMRTB1, GNA11, ELP3, GLIS1, SH3BP5L, EVI2B, SLC35F6, DRD5, ZNF239, LYST, LMOD3, FNIP2, TMEM51, CHI3L2, VCAM1, ACSL1, MMAA, ZFP36L2, CCSAP, SAMD3, FAM3C, ATP6V1C1, FCRL3, P2RX7, COMMD9, PTPN1, NRARP, MAP3K7CL, DOCK9, PBX4, GRK2, INSR, IFIT1B, TCP10L, SULF2, CCR7, OSM, SRGN, MYO1A, FAM167A, UGGT2, ICE2, ZFYVE16, CCDC136, TYMP, SPIN1, EEIG1, LATS2, SLC5A9, RASGEF1A, FGF12, OR2A4, ALAS1, TMEM212, ZNF718, CACNA1H, ARHGEF28, DPCD, IYD, CTSH, METTL13, PEX2, THAP10, CACNA2D2, KLHL5, SPAG4, ME3, REP15, ACAA2, PACSIN2, SLC7A5, DDX5, PTPN14, MACF1, BCR, BAG2, SGPP2, SLC9A9, GNAS, SPEN, PALD1, CNOT9, OLIG3, PGBD5, ERF, TMPRSS2, RIN1, RASGEF1B, OGFOD2, CDKN2B, PRDM11, SMIM24, PLAC1, CTNNB1, IL21R, PHC1, AK2, PRR18, RPS6KA3, CD164, SLC39A9, SMAD2, STK17A, PROSER1, MAEA, AP4E1, TLE4, NXN, ASAP1, SNPH, TEX30, CHST2, MYADM, ENTPD1, SHC4, PARD3, THUMPD1, LZTS3, CD83, STAG1, EIF2D, GFPT2, FAS, AXIN2, PLTP, CRTAM, TNFSF10, RAPGEF1, CALHM6, RASSF2, LMTK2, CUL1, MED12L, HERPUD1, ITGAM, TBXA2R, SERPINE2, NLRC5, FOXE1, OR56B1, PLEKHG5, ABI1, BMP3, USP22, RGS6, KCNJ11, IGSF23, CLEC4D, MTMR12, TP53BP1, GRB7, COL25A1, EGR2, CXCL8, ITPR1, TECR, CTBP2, PRKCD, RBM47, IL2RA, IKZF1, LRRC75A, MNX1, SFXN4, FYCO1, PLSCR1, NXPE3, SESTD1, RIMKLB, TNFAIP8, MYOZ3, ITGA2, USP25, SUSD6, FOXK1, N4BP3, TMCC3, NDRG4, GALNT10, CBX2, BCAS3, NR1H2, HDAC8, PRR7, PODXL, TP53I11, ZMAT5, MAST1, ZMIZ1, RAB15, ADAM30, CEP19, CCDC167, TTC22, LRIF1, ARL13A, COQ5, VAV2, MNS1, BAHD1, CARTPT, ARHGAP22, SLC66A2, KCNK7, KCNN1, MAP3K7, PAQR6, CAPN5, SLC1A2, ST14, RAD51C, PNPLA3, SPEG, TUBB2A, SUCLG1, ELF2, NKAIN1, HSPA2, GCDH, FNTB, TSPAN2, YPEL1, TRMT11, FRMD4A, TASOR2, SMAD1, PPP1R15B, RAB3C, CCN4, TMEM116, SLC4A4, ITGA9, ARHGAP18, STOX2, IKBKE, ILDR1, TRMU, RABL6, PARP15, COA7, ERMP1, HAPLN1, IKBKG, ATOX1, ADCY9, UBXN7, FAM3B, TBC1D2B, CERS4, HJV, MCTP1, SEPTIN7, FBLN2, WDR11, CREBBP, GSDME, CFAP97D2, ABCC12, PDGFB, H6PD, PIK3R6, TEX13D, PAIP2B, STAT1, NR2C1, KAT2B, C8orf82, EDARADD, SMIM20, HSD17B4, KIAA0408, CDH17, TLE5, CKB, KRAS, CHST14, BCO2, NUP93, VXN, FANCM, SPMIP8, CCDC134, ZSCAN20, XPO5, SGCE, RABEP1, MAFF, RIN3, IL17F, COL10A1, DNMT3B, RALGPS2, PPTC7, TMEM164, BNIP3, GABRR2, MX1, FGGY, RAPH1, IL36A, RXRG, AMN1, ATP8B2, FBXO5, KRT85, MANSC4, MAGIX, TCF7, SON, TRIB2, AP3D1, ALOX5AP, EDN3, RTN4R, DTNBP1, PLA2G4A, SYTL5, TRERF1, RUNX1, MB21D2, GAA, PLEKHG3, PEPD, BLTP3B, STX6, PAQR7, THBS4, NID1, MEX3C, GRN, SEMA4C, EIF3G, CYSLTR1, GALNT2, NPTN, APBB2, SALL4, HINT3, BRIP1, TFEB, DCP1A, SV2C, FYN, GTF2I, SAMD14, GALNT14, TNFRSF25, UBE2R2, MILR1, TMEM63B, PLAAT2, MEPE, KIT, MCM3, HIVEP2, PLAGL1, FAM9B, SMARCD1, ARL8B, PPM1M, SUMO4, NAB1, MMP23B, TBL1X, FRAS1, BCL9, TET2, CEBPD, HES6, SEMA4A, CD7, CAMK1D, CPLX1, TRPM5, FNDC10, GOLGA7, SLC9A1, RAF1, GMPR, UACA, MXD1, TFAP4, SNX10, ZBED4, ZXDC, EXT1, ZNF438, PPFIBP1, PFDN1, GPHN, RAD52, CD19, CCL2, PTGER4, NIPAL4, NAGK, IPPK, NT5DC4, TMEM263, UNC50, TG, PIK3CG, IL4R, TNFRSF11A, MTMR11, RGS9, KCNA6, PGS1, SNAP47, MIGA2, RAB4B, CHSY1, CASK, ZNF488, STAP1, MARCKSL1, ADA2, SYT6, HMGCS2, AGPAT4, GPC2, ASB11, CDKL1, GNG2, MAGEF1, RASGRP3, HBS1L, FAM120AOS, INSC, CSF1, ENOSF1, CCNA1, TGM2, PLXNA4, KCNK13, NELL2, NR2F6, TRAF3, STC2, MCFD2, SLC1A3, SLC15A1, FCER1G, KLHDC7B, ITGB1, DHRS2, KIAA0930, GNL3, PRKCB, FGFBP1, GRB10, PRR16, CH25H, PHF8, PRR5L, ZNF281, BTAF1, TNIP1, HOXB1, TDRD9, CAMSAP1, ARRDC4, RGS12, MELTF, FAM216B, ST3GAL2, CCND1, CALM3, VCAN, SAXO5, ZNF217, CAMKK1, ZNF76, PDGFD, SPACA1, GPX1, NEDD4L, SLAMF1, USP28, VWA2, CEP112, SLC16A6, DIPK1B, SNTG1, MYB, KCNE1, TACR2, NDUFV2, HIC1, KMT2C, BCL3, SYNDIG1L, TPCN1, MBP, GDPD5, NRXN3, COBL, MAP3K15, GLIPR2
